Paper: PMC6484204
Source: Rummagene, which extracts columns of genes from supplementary tables. Genes are given as human symbols even where the study used another organism, and not in the table's order.

Column: mmc1.docx-0-Gene
Caption: Supplemental table Heliyon
Genes (12): PCK2 SREBF1 FAS PGK1 GK TFAM FGF21 SCD ACOX1 IL6 UCP1 G6PC1
